Paper: PMC5795274
Source: Rummagene, which extracts columns of genes from supplementary tables. Genes are given as human symbols even where the study used another organism, and not in the table's order.

Column: 12915_2017_Article_469.nxml--TF
Caption: examples of TFs with different levels of functional pleiotropy and regulator diversity in Table **3**  Functional pleiotropy and regulator diversity of selected transcription factors (TFs), including two most functional pleiotropic TFs, BRCA1 and ZNF143, two TFs with the highest upstream regulatory diversity, MYC and TP53, and three TFs with lower functional pleiotropy, HNF1A, NFKB1, and SUZ12Target functionBRCA1ZNF143MYCTP53HNF1ANFKB1SUZ12
Genes (7): BRCA1, HNF1A, MYC, NFKB1, SUZ12, TP53, ZNF143

Column: 12915_2017_469_MOESM1_ESM.docx-2-TF
Caption: intensities of the TF binding signals relative to the gene transcriptional start site(s). Overall, **1**  Supplementary Results, Methods, Figures (S1-S12), Tables (S1-S5, and S9). Tables S6, S7, S8, S10, S11 are available as separate files. Tables S10 and S11 correspond to the raw transcription factor–target gene (TFTG) relationships for 6000 and 20,000 windows, respectively, in GMT format [45, 47–49, 51–62, 71, 89, 90, 92–115, 119–121, 139–147, 155]. (DOCX 7176 kb)
Genes (7): AHR, HNF1A, NFKB1, POU2F2, RFX5, SREBF1, TBP

Column: 12915_2017_469_MOESM1_ESM.docx-3-TF
Genes (47): AHR, ATF1, ATF2, BRF1, BRF2, CREB1, E2F1, E2F4, EGR1, ELK1, ETS1, ETV4, FOS, FOXA1, FOXA2, HIF1A, HNF1A, HNF1B, HNF4G, HOXA5, HSF1, KLF11, MYC, NELFE, NFKB1, NR1I2, NR1I3, NR2C2, PDX1, PHOX2A, PPARA, PPARD, RARA, RARB, REST, RXRA, SP1, SREBF1, SREBF2, STAT1, STAT5A, STAT5B, TFAP2A, TP53, USF1, WT1, YBX1

Column: 12915_2017_469_MOESM3_ESM.xlsx-TF_annotations-Unnamed_0
Caption: identifier TFAnno (https://simtk.org/projects/tfanno). The full network is made available through the Network Data Exchange (http://www.ndexbio.org/#/network/5fa**3**)  The complete transcription factor annotation results. –Log10 (P value) are provided in parentheses following the target functions. (XLSX 153 kb)
Genes (384): AEBP2, AHR, AR, ARNT, ASCL1, ASCL2, ATF1, ATF2, ATF3, ATF4, ATF5, ATF6, ATOH1, BACH2, BARHL1, BARX1, BARX2, BATF, BCL11A, BCL3, BCL6, BCLAF1, BCOR, BDP1, BHLHE40, BMAL1, BRCA1, BRF1, BRF2, CAMTA2, CASP8AP2, CBFB, CCNT2, CDX1, CDX2, CEBPA, CEBPB, CEBPD, CEBPE, CEBPG, CEBPZ, CLOCK, CREB1, CREB3L4, CREBBP, CREM, CTBP2, CTCF, CTCFL, CUX1, DAND5, DBP, DDIT3, DLX1, E2F1, E2F2, E2F3, E2F4, E2F5, E2F6, E2F7, E2F8, EBF1, EGR1, EGR2, EGR3, EGR4, EHF, ELF1, ELF2, ELF5, ELK1, ELK4, EP300, EPAS1, ERBB2, ERG, ESR1, ESR2, ESRRA, ETS1, ETS2, ETV1, ETV4, ETV5, ETV7, EZH2, FEV, FLI1, FOS, FOSB, FOSL1, FOSL2, FOXA1, FOXA2, FOXD2, FOXM1, FOXO1, FOXO3, FOXO4, FOXP1, FOXP2, GABPA, GATA1, GATA2, GATA3, GATA4, GATA6, GC, GFI1, GFI1B, GLI1, GLI2, GLI3, GLIS1, GMEB1, GMEB2, GTF2B, GTF2F1, HBP1, HDAC2, HES1, HES2, HES4, HIF1A, HINFP, HLF, HMGN3, HNF1A, HNF1B, HNF4A, HNF4G, HOXA1, HOXA10, HOXA11, HOXA2, HOXA4, HOXA5, HOXA6, HOXA7, HOXA9, HOXB13, HOXB3, HOXB4, HOXB7, HOXC8, HOXD3, HOXD9, HSF1, IKZF1, IRF1, IRF2, IRF3, IRF4, IRF8, JUN, JUNB, JUND, KAT2A, KLF11, KLF3, KLF4, KLF5, KLF6, LEF1, LHX2, LMO1, LMO2, LYL1, MAF, MAFF, MAFG, MAFK, MAX, MAZ, MBD2, MECOM, MED1, MED12, MEF2A, MEF2C, MEIS1, MEOX2, MITF, MNT, MXI1, MYB, MYBL1, MYBL2, MYC, MYCN, MYOD1, MZF1, NANOG, NCOA3, NCOR1, NCOR2, NELFE, NEUROD1, NEUROG3, NFAM1, NFAT5, NFATC1, NFATC2, NFE2, NFE2L2, NFIA, NFIC, NFIL3, NFKB1, NFKB2, NFYA, NFYB, NFYC, NIPBL, NKX2-1, NKX2-2, NOTCH1, NPAT, NR1H3, NR1H4, NR1I2, NR1I3, NR2C2, NR2F1, NR2F2, NR3C1, NR4A2, NR5A1, NR5A2, NRF1, PALB2, PAX1, PAX2, PAX3, PAX5, PAX6, PAX8, PBX1, PBX3, PCF11, PDX1, PGR, PHOX2A, PHOX2B, PLAGL1, POLR2A, POLR3A, POLR3D, POLR3G, POLR3GL, POU2F1, POU2F2, POU3F1, POU3F2, POU5F1, PPARA, PPARD, PPARG, PPARGC1A, PRDM1, PREB, RAD21, RARA, RARB, RARG, RB1, RBCK1, RBPJ, REL, RELA, RELB, REST, RFX1, RFX2, RFX5, RORA, RUNX1, RUNX2, RXRA, RXRB, SATB1, SETDB1, SIN3A, SIRT6, SIX5, SMAD1, SMAD2, SMAD3, SMAD4, SMAD7, SMARCA4, SMARCB1, SMARCC1, SMARCC2, SMC1A, SMC3, SNAI1, SNAI2, SOX10, SOX2, SOX4, SOX9, SP1, SP2, SP3, SP4, SPDEF, SPI1, SREBF1, SREBF2, SRF, STAG1, STAT1, STAT2, STAT3, STAT4, STAT5A, STAT5B, STAT6, SUPT20H, SUZ12, TAF1, TAF7, TAL1, TBP, TBX3, TCF12, TCF3, TCF4, TCF7L2, TEAD2, TEF, TERF1, TFAP2A, TFAP2B, TFAP2C, TFCP2, TFDP1, THRA, THRB, TP53, TP63, TP73, TRIM28, UBP1, UBTF, USF1, USF2, VDR, VEZF1, WRNIP1, WT1, XBP1, XRCC4, YBX1, YY1, ZBTB10, ZBTB16, ZBTB33, ZBTB7A, ZBTB7B, ZEB1, ZEB2, ZFHX3, ZIC2, ZNF12, ZNF143, ZNF148, ZNF236, ZNF250, ZNF263, ZNF266, ZNF274, ZNF280D, ZNF281, ZNF384, ZNF395, ZNF407, ZNF706, ZNF76, ZNF83, ZNF84, ZZZ3

Column: 12915_2017_469_MOESM4_ESM.xlsx-TF_s_target_function_overlap-TF1
Caption: observed for 6568 pairs of TFs that did not share any target functions, including **4**  The complete list of TF pairs with significant target function overlaps but lower than expected target gene overlaps. Negative association (i.e., lower than expected target gene overlaps) of two TFs is defined as a negative Phi coefficient of the target gene overlaps of two TFs – TF1 and TF2. (XLSX 46 kb)
Genes (125): AEBP2, ARNT, ASCL2, BACH2, BARX2, BCL11A, BCL3, BCL6, BCLAF1, BCOR, BMAL1, BRCA1, CTBP2, DAND5, DLX1, E2F8, EBF1, ELF2, ELK1, EP300, ESR1, ETS2, ETV1, ETV5, FEV, FOXA1, FOXA2, FOXO3, FOXO4, GABPA, GATA4, GFI1, GMEB1, GMEB2, GTF2B, GTF2F1, HINFP, HNF1A, HNF4A, HOXA4, HSF1, IKZF1, IRF2, JUNB, JUND, KAT2A, KLF4, LEF1, LMO2, MEIS1, MITF, MXI1, MYB, MYBL2, MYCN, NANOG, NCOR1, NCOR2, NFIC, NFKB1, NFKB2, NFYA, NFYB, NIPBL, NKX2-1, NOTCH1, NR1H4, NR1I3, NR2F2, NR3C1, PALB2, PBX1, PBX3, PGR, POU2F1, POU2F2, POU5F1, PPARA, PPARD, PPARG, RARB, RARG, RB1, REL, REST, RFX2, RUNX1, SIN3A, SMARCA4, SOX2, SPI1, SREBF1, SREBF2, SRF, STAT1, STAT3, STAT5A, STAT6, SUZ12, TAF1, TAF7, TBP, TCF12, TCF3, TCF4, TCF7L2, TEAD2, TEF, TFDP1, TP53, TP73, TRIM28, USF2, VDR, WT1, XBP1, YY1, ZBTB7B, ZNF143, ZNF236, ZNF263, ZNF280D, ZNF281, ZNF407, ZNF76

Column: 12915_2017_469_MOESM4_ESM.xlsx-TF_s_target_function_overlap-TF2
Genes (112): AHR, ARNT, ATF5, BCL3, BCL6, BCOR, BHLHE40, BRCA1, CBFB, CDX2, CEBPA, CEBPD, CEBPG, CREB1, CTBP2, CTCF, DAND5, DDIT3, E2F1, E2F2, E2F3, E2F4, EGR2, EGR4, ELF1, ELF5, ELK1, ELK4, EP300, ERG, ESR2, ETS2, ETV4, FLI1, FOS, FOSB, FOXA1, FOXA2, FOXM1, FOXO3, FOXO4, GABPA, GATA2, GATA4, GFI1, GTF2B, HIF1A, HNF1A, HNF4A, HOXA4, HOXD3, IRF1, JUN, JUNB, KLF4, LEF1, LMO2, MITF, MXI1, MYB, MYC, MYCN, MYOD1, NFAM1, NFATC1, NFIC, NFKB1, NFKB2, NFYA, NFYB, NKX2-1, NR1H3, NR3C1, PBX3, PGR, PHOX2A, POU2F1, POU3F2, POU5F1, PPARA, PPARD, PPARG, RARA, RARB, REL, RELA, REST, RFX1, RFX5, RUNX1, SIX5, SMAD4, SMARCA4, SP1, SP2, SPI1, SREBF1, STAT3, SUZ12, TAF1, TAL1, TBP, TCF12, TCF7L2, TP53, TP73, TRIM28, VDR, WT1, ZBTB33, ZBTB7B, ZNF263
